Paper: PMC11762539 (part 3 of 7)
Gene lists read by software from the paper's tables and supplementary files (Rummagene). Names were converted to human gene symbols, whatever the organism studied; row order is not kept.

Column: 12920_2025_2087_MOESM5_ESM.xlsx-KS_macrophage_DEGs-Unnamed_0
Genes (1566): A2M, AAK1, ABCA8, ABCG1, ABHD1, ABHD2, ABHD5, ACAP1, ACE, ACIN1, ACOT13, ACP1, ACR, ACRBP, ACRV1, ACSBG2, ACSL1, ACTL7A, ACTL7B, ACTL9, ACTR2, ACTR3, ACTRT2, ACTRT3, ADAD1, ADAM10, ADAM29, ADAP2, ADD1, ADGRE5, ADIRF, ADO, ADRB2, ADSS1, ADSS2, AFG1L, AGBL5, AGFG1, AGPAT3, AHNAK, AIF1, AIMP2, AKAP1, AKAP12, AKAP13, AKAP19, AKAP3, AKAP4, AKIRIN1, ALCAM, ALDOA, ALKBH7, ALMS1, AMN1, AMZ2, ANAPC5, ANKH, ANKRD13A, ANKRD7, ANP32B, ANXA2, ANXA7, AOAH, AP2B1, AP3D1, APAF1, APH1B, APMAP, APOC1, APOE, AQP5, AREG, ARF1, ARF5, ARHGAP24, ARHGAP28, ARHGAP35, ARHGAP45, ARHGAP5, ARHGAP9, ARID1B, ARID4B, ARL2BP, ARL4A, ARL4C, ARL5A, ARL5B, ARL6IP4, ARL8B, ARMC12, ARMC3, ARPC3, ARPC5L, ARPP19, ASAH1, ASAP1, ASB17, ASRGL1, ATAD1, ATP1A3, ATP1B3, ATP5F1D, ATP5F1E, ATP5IF1, ATP5ME, ATP5MF, ATP5MG, ATP5MJ, ATP5MK, ATP5PD, ATP6V0B, ATP6V0E1, ATP6V1A, ATP6V1G1, ATXN2L, AURKAIP1, B2M, B3GNT5, BAG1, BAG5, BAG6, BANF2, BAP1, BASP1, BAZ1A, BBIP1, BBX, BCAP29, BCL2, BCL2A1, BCL2L14, BCL6, BEX3, BHLHE41, BICD2, BID, BIRC3, BLNK, BLOC1S1, BLVRB, BOD1L2, BPIFA3, BPTF, BRD2, BRD3, BRD8, BRDT, BST2, BTBD6, BTF3, BTG1, BTG2, BZW1, C10orf120, C10orf53, C10orf62, C11orf71, C12orf75, C16orf82, C18orf32, C19orf53, C1QA, C1QB, C1QC, C1S, C20orf141, C20orf144, C3, C3AR1, C5AR1, C6orf89, C8orf88, CABS1, CABYR, CALCOCO2, CALHM6, CALM1, CALM2, CALM3, CAMK1D, CAMLG, CANX, CAPN2, CAPNS1, CAPRIN1, CAPZA1, CAPZA2, CAPZA3, CAPZB, CARHSP1, CAST, CATSPERT, CATSPERZ, CBLN1, CBY2, CCDC110, CCDC126, CCDC136, CCDC169, CCDC34, CCDC54, CCDC62, CCDC7, CCDC70, CCDC74A, CCDC88A, CCDC90B, CCDC91, CCDC92, CCER1, CCHCR1, CCIN, CCL2, CCL3, CCL4, CCL8, CCNY, CCSER2, CCT2, CCT6B, CD14, CD163, CD1C, CD22, CD33, CD53, CD55, CD59, CD63, CD68, CD69, CD74, CD83, CD99, CDC34, CDC42EP3, CDH1, CDK11B, CDK19, CDKN1A, CDKN3, CEBPB, CENPU, CEP112, CEP170, CEP350, CEP41, CEP43, CEP70, CEP85L, CETN1, CETN3, CFAP107, CFAP184, CFAP210, CFAP276, CFAP36, CFAP53, CFAP90, CFAP91, CFAP97, CFAP97D1, CFD, CFLAR, CH25H, CHCHD10, CHCT1, CHKA, CHML, CHMP4A, CHPT1, CIBAR1, CIMIP4, CIMIP6, CIRBP, CITED2, CKAP5, CKB, CLDN1, CLEC10A, CLEC2B, CLEC4E, CLEC5A, CLGN, CLIC1, CLINT1, CLIP1, CLMN, CLPB, CLPTM1L, CLU, CMTM2, CNN2, CNOT1, CNTRL, COIL, COMMD6, COPRS, COPS9, COX4I1, COX5B, COX6B1, COX6C, COX7A2, COX7B, COX7B2, COX7C, COX8A, COX8C, COXFA4, CRAT, CREG1, CREM, CRISP2, CRYBG3, CSDE1, CSF2RA, CSKMT, CSNK1E, CSNK1G2, CSNK2A2, CSRNP1, CST3, CSTA, CTSA, CTSB, CTSC, CTSD, CTSL, CTSZ, CUL1, CUL2, CUL3, CUL9, CUTA, CX3CR1, CXCL1, CXCL12, CXCL16, CXCL2, CXCL3, CXCL8, CXXC5, CYB5R2, CYBA, CYBC1, CYLC1, CYLC2, DAB2, DAZAP1, DBF4, DBI, DCAF10, DCAF5, DCAF6, DCN, DCUN1D1, DDAH2, DDIT3, DDX18, DDX20, DDX25, DDX39A, DDX3Y, DDX4, DEPTOR, DESI1, DHRS7, DHX57, DHX9, DIAPH1, DIPK2A, DKKL1, DLK1, DNAAF1, DNAJA4, DNAJB1, DNAJB8, DNAJB9, DNAJC18, DNAJC21, DNAJC4, DNAJC5B, DNAL1, DNALI1, DNM2, DPCD, DPM3, DR1, DRAM2, DRG1, DSC2, DUSP1, DUSP15, DUSP2, DUSP5, DXO, DYDC1, DYNC1LI2, DYNC2I1, DYNLL2, DYNLRB2, DZIP1, DZIP3, EBI3, ECRG4, EDF1, EEF1G, EFCAB6, EFHD2, EGFL7, EGR1, EGR2, EGR3, EHD1, EIF3L, EIF4A1, EIF4B, EIF4E, EIF4G1, EIF4G2, EIF4G3, EIF4H, EIF5A2, EIF5AL1, EIF5B, ELL2, ELOA, ELOF1, EMC6, EMILIN2, ENY2, EPHX1, EPN1, EPRS1, ERGIC3, ERICH2, ERLN, ETNK2, ETS2, ETV5, EVL, EXOC3, EZR, FAAH, FAF1, FAM120B, FAM133B, FAM209A, FAM209B, FAM220A, FAM222B, FAM229A, FAM229B, FAM81B, FAM8A1, FANCD2OS, FANK1, FAU, FBXO25, FBXO33, FBXO7, FBXW5, FCER1A, FCER1G, FCGBP, FCGR1A, FCGR2C, FCGRT, FEM1B, FERMT3, FHAD1, FHL5, FKBP5, FLII, FLNA, FLOT2, FNDC8, FOLR2, FOS, FOSB, FOSL2, FOXO3, FOXP1, FPR3, FRAT1, FSCN1, FSCN3, FSIP2, FTH1, FTL, FTMT, FUCA1, FUZ, FXR1, FXYD5, G2E3, GABARAP, GABARAPL1, GADD45B, GADD45G, GAMT, GANAB, GAPDHS, GARIN1B, GARIN3, GARIN4, GARIN5A, GAS6, GDI1, GGA1, GGN, GGNBP2, GGPS1, GGTA1, GHITM, GID4, GIGYF1, GIGYF2, GIMAP7, GIT1, GK2, GKAP1, GLIPR1, GLMP, GLRX2, GMPS, GNAI2, GNAS, GNB1, GNG5, GOLM1, GPI, GPNMB, GPR137, GPR183, GPR34, GPRIN3, GPX1, GPX4, GREM1, GRK2, GRK3, GRK4, GRN, GSG1, GSTA1, GSTM3, GSTO1, GTF2A2, GTSF1, GTSF1L, GUK1, GYPC, H1-7, H2AC1, H2AJ, H3-3A, HADHA, HAMP, HBA2, HBB, HCAR2, HCAR3, HCLS1, HCST, HDGF, HDGFL1, HDLBP, HEMGN, HERPUD2, HES1, HEXA, HINT3, HK1, HLA-A, HLA-B, HLA-C, HLA-DMA, HLA-DMB, HLA-DOA, HLA-DPA1, HLA-DPB1, HLA-DQA1, HLA-DQA2, HLA-DQB1, HLA-DRA, HLA-DRB1, HLA-DRB5, HLA-E, HLA-F, HMGB2, HMGB4, HMGN3, HMOX1, HMOX2, HNMT, HNRNPA0, HNRNPA3, HNRNPC, HNRNPD, HNRNPU, HNRNPUL1, HOOK1, HP1BP3, HRH1, HSDL2, HSP90AB1, HSP90B1, HSPA1A, HSPA1B, HSPA1L, HSPA2, HSPA4L, HSPA5, HSPB1, HSPE1, HYOU1, ICA1, ICAM1, ID2, IDI1, IER2, IER3, IER5, IFI27, IFI27L1, IFI30, IFT122, IFT22, IFT38, IFT57, IGF1, IGFBP5, IGFBP6, IGFBP7, IGFLR1, IK, IL13RA1, IL18R1, IL1A, IL1B, IL1R2, IL1RN, ILRUN, INO80C, INPP1, INSL3, IPO5, IQCF1, IQCF2, IQCF3, IQCF5, IQGAP1, IQGAP2, IQUB, IRF1, IRF2BP2, IRF4, IRGC, IRS2, ISCA1, ISG15, ISG20L2, ISYNA1, ITM2B, ITM2C, ITPRIP, IVNS1ABP, IZUMO2, IZUMO4, JAK2, JDP2, JMJD1C, JPT1, JUN, JUNB, JUND, KCNAB1, KDELR2, KDM1A, KDM2A, KDM5B, KDM6B, KDM7A, KHDRBS1, KHDRBS3, KHSRP, KIAA0930, KIF2A, KIF2B, KIF2C, KIF3B, KIF5B, KIF5C, KIF9, KLF3, KLF4, KLF9, KLHDC3, KLHL10, KMT2C, KNSTRN, KPNA2, KPNB1, KRABD1, KRAS, KRTCAP2, KTN1, LAIR1, LAMP2, LAMTOR4, LASP1, LCA5L, LCP1, LDHA, LDHB, LDHC, LDLR, LELP1, LEMD1, LENG8, LGALS1, LGMN, LIAT1, LILRB5, LIPA, LPAR6, LPGAT1, LPIN1, LRRC27, LRRC46, LRRC71, LRRC73, LRRCC1, LRRFIP2, LRRIQ1, LRTM3, LRTOMT, LRWD1, LSM2, LSM7, LST1, LTC4S, LUC7L3, LY86, LY96, LYAR, LYLDT1, LYPD4, LYPLA1, LYVE1, LYZL1, LYZL2, LYZL6, LZIC, MACROH2A1, MAEL, MAFB, MAFF, MAMDC2, MAN2C1, MANF, MAP2K2, MAP3K8, MAP4, MAPK6, MAPKAP1, MAPRE3, MARCO, MATR3, MBD1, MBD2, MBNL1, MCOLN1, MCRIP1, MDK, MEA1, MED13, MED24, MEF2C, MEIOC, MEPCE, METAP1, MEX3C, MFAP3L, MFF, MGAT4A, MGP, MGST2, MGST3, MICAL1, MICOS10, MICOS13, MIDN, MIF, MINK1, MISFA, MKNK1, MKNK2, MKRN1, MKRN2, MLF1, MLLT10, MNS1, MORF4L1, MORN2, MORN3, MORN5, MOSPD3, MPC2, MPEG1, MRC1, MRGBP, MRPL23, MRPL36, MRPL51, MRPS15, MRPS18C, MRPS25, MS4A14, MS4A4A, MS4A5, MS4A6E, MS4A7, MSN, MT-CO1, MT-CO2, MT-CO3, MT-ND1, MT-ND2, MT-ND3, MT-ND4, MT-ND5, MT1E, MT1G, MT1M, MT1X, MT2A, MTCH2, MTPN, MTSS1, MTX1, MYCBPAP, MYG1, MYH9, MYL6, MYO5A, MYO9A, MZT2B, NACA, NACA2, NAIP, NAMPT, NASP, NBN, NBPF14, NBR1, NCF1, NCOA4, NCOR2, NDRG3, NDUFA1, NDUFA11, NDUFA13, NDUFA3, NDUFAF3, NDUFB1, NDUFB11, NDUFB7, NDUFC2, NDUFS5, NEDD8, NELFE, NEU1, NF1, NFATC2IP, NFIL3, NFKB1, NFKB2, NFKBIA, NFKBIB, NFKBIE, NFKBIZ, NGLY1, NHSL2, NIBAN1, NICOL1, NINJ1, NIPBL, NKTR, NLRP1, NLRP3, NME5, NOLC1, NOP10, NOP53, NPC2, NPL, NR4A1, NR4A3, NRDC, NRIP3, NRP1, NTMT1, NUB1, NUCLEOLIN, NUDT21, NUP155, NUP188, NUPR1, NUPR2, OAZ1, OAZ3, OBSL1, ODAD4, ODC1, ODF1, ODF2, OGFRL1, OLR1, OPTN, OSBPL8, OSCP1, OSER1, OST4, OTUB2, OTUD4, P2RY13, PA2G4, PABPC1, PABPC3, PACS1, PAFAH1B1, PAIP2, PAK1, PALLD, PAPOLA, PAQR3, PAQR7, PAXX, PBK, PBX3, PCM1, PCMT1, PCP2, PCSK4, PCYT2, PDCL2, PDE4A, PDE4B, PDE6D, PDGFB, PDHA2, PDP1, PDXK, PDZD8, PEA15, PER1, PET100, PFKFB3, PFKP, PFN1, PGAM2, PGBDF, PGK2, PGLS, PGP, PHACTR1, PHC1, PHF3, PHF7, PHKG2, PIAS2, PICALM, PIH1D2, PIK3R1, PILRA, PINK1, PITRM1, PKM, PLAAT1, PLAAT4, PLAAT5, PLAC9, PLCZ1, PLD3, PLEK, PLEKHA1, PLEKHG2, PLIN2, PLK1, PLXDC1, PLXDC2, PMAIP1, PMS1, PNPLA2, PNRC1, POLD4, POLR1D, POLR1F, POLR2F, POLR2L, POM121, PPFIA1, PPIB, PPIF, PPM1G, PPM1J, PPP1CC, PPP1R15A, PPP1R15B, PPP1R36, PPP1R7, PPP2R3C, PPP3R2, PPP4R1, PPP4R3A, PRDX1, PRDX2, PREX1, PRH1, PRKACA, PRKAR2A, PRM1, PRM2, PRMT9, PROCA1, PRPH, PRR30, PRRC2C, PRSS37, PRSS54, PSAP, PSD3, PSMB10, PSMB9, PSMC1, PSMC5, PSMD2, PSMD3, PSMD6, PSME3, PSME3IP1, PSME4, PSMF1, PSMG1, PTBP3, PTGDS, PTGER4, PTGS2, PTP4A1, PTP4A2, PTPN1, PTPN18, PTPN6, PTPRC, PTTG1, PTTG1IP, PYCARD, RAB11B, RAB11FIP1, RAB11FIP5, RAB3IL1, RAB3IP, RABIF, RAC1, RAC2, RACK1, RAD17, RAD21, RAD23B, RAI14, RALGPS2, RANBP2, RANBP9, RANGAP1, RAP1GDS1, RAP2A, RASSF4, RASSF5, RASSF8, RB1CC1, RBIS, RBKS, RBL2, RBM22, RBM47, RBMX, RBPJ, RBX1, RCC2, RCSD1, REC8, REEP6, RENBP, RETREG1, RETREG2, RGS1, RGS10, RGS16, RGS22, RHBDF2, RHEB, RHOQ, RILPL2, RIMKLB, RIOK3, RIPK2, RMND5B, RNASE1, RNASE6, RNASET2, RND2, RND3, RNF10, RNF114, RNF138, RNF139, RNF141, RNF151, RNF181, RNF19B, RNF216, RNF32, RNF38, ROCK1, ROMO1, ROPN1, ROPN1B, ROPN1L, RPGRIP1, RPL10, RPL10L, RPL11, RPL12, RPL13A, RPL14, RPL17, RPL18, RPL18A, RPL19, RPL21, RPL22, RPL22L1, RPL23A, RPL24, RPL26, RPL27, RPL27A, RPL28, RPL29, RPL30, RPL31, RPL32, RPL34, RPL35, RPL35A, RPL36, RPL36A, RPL37, RPL37A, RPL38, RPL39, RPL39L, RPL41, RPL6, RPL7, RPL9, RPLP1, RPLP2, RPP38, RPS10, RPS11, RPS12, RPS13, RPS14, RPS15, RPS15A, RPS16, RPS17, RPS18, RPS19, RPS19BP1, RPS20, RPS21, RPS23, RPS24, RPS25, RPS26, RPS27, RPS27A, RPS27L, RPS28, RPS29, RPS3, RPS3A, RPS4X, RPS6KA3, RPS7, RPS8, RPS9, RPSA, RUVBL2, RXRA, RYBP, S100A10, S100A11, S100A13, S100A4, S100A9, SAMD4A, SAMD9L, SAMSN1, SAP30, SAT1, SAT2, SAV1, SAYSD1, SBDS, SBNO1, SCAND1, SCCPDH, SCP2D1, SDAD1, SDCBP, SEC14L1, SEC62, SECISBP2, SELENOH, SELENOK, SELENOP, SENP6, SERBP1, SERF2, SERINC3, SERPINB6, SERPINF1, SERPING1, SERTAD1, SERTAD3, SESN3, SETD3, SETD9, SF1, SF3A1, SF3A2, SF3B1, SF3B2, SFPQ, SFSWAP, SH3BP5, SH3GL3, SH3KBP1, SH3RF2, SHCBP1L, SIGLEC1, SIK3, SIRPA, SLAIN2, SLC1A3, SLC1A5, SLC25A28, SLC25A33, SLC25A37, SLC25A5, SLC25A6, SLC39A13, SLC40A1, SLC66A2, SLCO2B1, SLIRP, SMAP2, SMARCA2, SMARCA4, SMARCC1, SMC3, SMC5, SMC6, SMCHD1, SMCP, SMIM26, SMIM47, SMKR1, SNAP29, SNRPG, SOCS3, SOCS7, SOFU1, SORBS3, SP1, SPA17, SPACA1, SPACA3, SPACA4, SPACA7, SPACA9, SPACDR, SPAG17, SPAG6, SPAG9, SPATA12, SPATA17, SPATA18, SPATA19, SPATA20, SPATA22, SPATA24, SPATA3, SPATA33, SPATA4, SPATA46, SPATA6, SPATA7, SPATA9, SPATS1, SPECC1, SPEM2, SPESP1, SPI1, SPINK2, SPMIP3, SPMIP4, SPMIP5, SPMIP6, SPMIP9, SPTAN1, SRP14, SRPK1, SRPK2, SRRM2, SRRT, SRSF3, SSRP1, SSX2IP, ST6GALNAC2, STAB1, STAR, STARD10, STAT6, STIP1, STK17B, STMN1, STRBP, STT3B, STX11, STX16, STX4, STX7, SUB1, SUCO, SUGP2, SUN2, SUPT5H, SURF2, SVIP, SWI5, SYCE3, SYCP1, SYCP2, SYK, SYPL1, TAF10, TAF9, TAGAP, TAGLN2, TAMALIN, TAOK1, TBCA, TBL2, TBPL1, TCEAL9, TCFL5, TCHH, TCP1, TCP10L, TCP11, TEKT1, TENT5C, TES, TET2, TEX26, TEX30, TEX35, TEX38, TEX44, TEX46, TFAM, TFDP2, THAP2, THBD, THUMPD3, TIMD4, TIPARP, TLE5, TLN1, TLR7, TMA7, TMBIM1, TMBIM4, TMBIM6, TMCO2, TMCO5A, TMEM107, TMEM123, TMEM176B, TMEM205, TMEM247, TMEM256, TMEM258, TMEM259, TMEM270, TMEM31, TMEM37, TMF1, TMSB10, TMSB4X, TMX4, TNFAIP3, TNFRSF1A, TNFSF9, TNP1, TOLLIP, TOMM7, TOR3A, TPD52L3, TPGS2, TPM3, TPP2, TPPP2, TPR, TPT1, TRA2B, TRAPPC1, TRAPPC12, TREM2, TRIB1, TRIM28, TRIM36, TRIM37, TRIP12, TRMT1, TRMT5, TSACC, TSC22D1, TSC22D3, TSGA10, TSKS, TSPAN16, TSPAN4, TSPAN6, TSPYL1, TSPYL2, TSSK1B, TSSK2, TSSK3, TSSK6, TTC29, TTC3, TTYH3, TUBA3C, TUBA3D, TUBA3E, TUBB4B, TUBG1, TUFM, TUG1, TXN, TXNIP, TXNL4A, TYMP, TYROBP, U2AF2, UBE2D3, UBE2J1, UBE2J2, UBE2N, UBE2R2, UBE2S, UBL3, UBL4B, UBL5, UBN1, UBQLN3, UBR5, UBTD2, UBXN4, UBXN6, UNC93B1, UQCR10, UQCR11, UQCRB, UQCRH, UQCRQ, URI1, USP1, USP2, USP22, USP25, USP34, USP47, USP7, UTRN, VAMP8, VARS1, VASH1, VCF1, VEGFA, VEGFB, VIM, VMO1, VMP1, VRK3, VSIG4, VWA3B, WAC, WAPL, WASF1, WASHC3, WBP11, WDR53, WDR83OS, WDTC1, WIPI2, WLS, WNK1, XAF1, XYLT2, YBX1, YBX2, YBX3, YJU2, YLPM1, YPEL1, YPEL5, YWHAG, YWHAH, YWHAZ, ZBTB10, ZBTB7A, ZC2HC1C, ZC3H11A, ZC3H11D, ZC3H14, ZC3HAV1, ZCRB1, ZDHHC3, ZFAND3, ZFAND4, ZFAND5, ZFP36, ZFP91, ZFY, ZMYND10, ZNF117, ZNF267, ZNF302, ZNF331, ZNF609, ZNF683, ZNF91, ZNRF4, ZPBP, ZPBP2, ZPR1, ZYX

Column: 12920_2025_2087_MOESM5_ESM.xlsx-KS_endotheliocytes_DEGs-Unnamed_0
Genes (1417): ABCG1, ABHD1, ABHD2, ABLIM1, ACAP1, ACE, ACOT13, ACP1, ACR, ACRBP, ACRV1, ACSBG2, ACTB, ACTG1, ACTL7A, ACTL7B, ACTL9, ACTR2, ACTRT2, ACTRT3, ADAD1, ADAM29, ADAMTS1, ADD1, ADIG, ADO, ADSS1, AGBL5, AGFG1, AHCTF1, AHNAK, AKAP1, AKAP12, AKAP13, AKAP14, AKAP19, AKAP3, AKAP4, AKIRIN1, AKT3, ALDOA, ALKBH7, AMZ2, ANKRD11, ANKRD12, ANKRD13A, ANKRD36C, ANKRD7, ANXA2, AP1S2, APC, APH1B, APOA1, APOD, APOE, AQP5, ARF5, ARHGAP26, ARHGAP28, ARHGAP31, ARHGAP35, ARHGDIB, ARID2, ARID4B, ARID5A, ARIH1, ARL4A, ARL5B, ARL6IP1, ARL6IP4, ARLN, ARMC12, ARPP19, ASAP1, ASB17, ASH1L, ASRGL1, ASS1, ATAD1, ATF3, ATF7IP, ATMIN, ATN1, ATOX1, ATP1A1, ATP5F1D, ATP5F1E, ATP5MC2, ATP5MC3, ATP5ME, ATP5MG, ATP5MJ, ATP5MK, ATP5PF, ATP6V1A, ATRX, ATXN2L, AURKAIP1, B2M, BACC1, BAG1, BAG5, BAG6, BANF1, BANF2, BAZ1A, BAZ2A, BAZ2B, BBIP1, BBLN, BBX, BCAM, BCL2L14, BCLAF1, BDP1, BEND7, BEX3, BHLHE40, BLOC1S1, BOD1L1, BOD1L2, BPIFA3, BPTF, BRAP, BRD10, BRD2, BRDT, BST2, BTBD6, BTF3, BTG2, BZW1, C10orf120, C10orf53, C10orf62, C11orf65, C11orf71, C12orf57, C16orf82, C18orf32, C19orf33, C1orf185, C20orf141, C20orf144, C21orf91, C22orf23, C2CD4B, C3orf22, C6orf62, C8orf88, C9orf43, CA2, CA4, CABS1, CABYR, CALCOCO2, CALM1, CALM3, CAMSAP2, CAPRIN1, CAPZA3, CAPZB, CARD16, CARHSP1, CAST, CATSPERZ, CAVIN3, CBY2, CCDC110, CCDC136, CCDC169, CCDC34, CCDC42, CCDC54, CCDC68, CCDC7, CCDC70, CCDC74A, CCDC85B, CCDC88A, CCDC90B, CCDC91, CCIN, CCL14, CCN2, CCNB2, CCNL1, CCNY, CCSER2, CCT2, CCT6B, CD2AP, CD46, CD74, CD81, CD82, CD83, CD9, CD99, CDC42BPA, CDH11, CDH13, CDK12, CDKN1A, CDKN1C, CDKN3, CDV3, CEBPD, CENPU, CEP112, CEP164, CEP170, CEP295NL, CEP350, CEP68, CEP70, CEP85L, CERT1, CETN1, CFAP184, CFAP210, CFAP276, CFAP36, CFAP53, CFAP90, CFAP97D1, CFD, CFL1, CFLAR, CHCT1, CHD4, CHKA, CHORDC1, CHPT1, CIBAR1, CIMAP3, CIMIP1, CIMIP2A, CIMIP4, CIMIP6, CIRBP, CITED2, CKB, CLDN5, CLGN, CLIP1, CLMN, CLPB, CLXN, CMIP, CMTM2, CNKSR3, CNTRL, COA8, COIL, COMMD6, COPRS, COPS9, COX14, COX17, COX5B, COX6A1, COX6B1, COX6C, COX7A1, COX7B, COX7B2, COX7C, COX8A, COX8C, COXFA4, COXFA4L3, CPEB2, CRAT, CRBN, CREM, CRIP1, CRIP2, CRIPTO, CRISP2, CSDE1, CSNK1D, CSNK1E, CSNK1G2, CSNK2A1, CSNK2A2, CSRP1, CST3, CSTB, CT83, CTAG2, CTHRC1, CTNNB1, CUL1, CUL3, CUL9, CX3CL1, CXCL16, CXCL2, CXCL3, CXXC5, CXorf65, CYB5A, CYB5R2, CYLC1, CYLC2, DAD1, DBF4, DCAF10, DCAF5, DCAF6, DCN, DCTN3, DCUN1D1, DDHD1, DDI1, DDIT4, DDX17, DDX18, DDX20, DDX25, DDX3X, DDX3Y, DDX4, DESI1, DESI2, DGKE, DHX57, DIS3, DKKL1, DLC1, DLK1, DNAAF3, DNAJA1, DNAJA4, DNAJB8, DNAJC18, DNAJC21, DNAJC4, DNAJC5B, DNALI1, DPCD, DPEP1, DPM3, DPYSL3, DRC9, DRG1, DST, DSTN, DUSP15, DUSP5, DUSP6, DXO, DYDC1, DYM, DYNC1LI2, DYNC2I1, DYNLL1, DYNLL2, DYNLRB2, DYRK3, DZIP1, ECRG4, EDF1, EDNRB, EEF1A1, EEF1G, EFCAB11, EFCAB6, EFHD2, EFNB2, EHBP1, EHD1, EIF2A, EIF2AK2, EIF3A, EIF3L, EIF4A1, EIF4E, EIF4G2, EIF4G3, EIF4H, EIF5, EIF5A2, ELK3, ELOF1, ELP5, EMP3, EPAS1, EPB41L2, EPB41L3, EPHA4, EPHX1, ERICH2, ERICH3, ERLN, ESAM, ETNK2, EXOC3, F8, FABP5, FAM107A, FAM110D, FAM120B, FAM187B, FAM209A, FAM209B, FAM220A, FAM222B, FAM229A, FAM229B, FAM53C, FAM76B, FAM81B, FAM8A1, FANCD2OS, FANK1, FAU, FBRS, FBXO24, FBXW5, FEM1B, FGD4, FGF2, FGFR1OP2, FHL5, FKBP1A, FKBP4, FKBP5, FLNB, FLT1, FN1, FNBP1L, FNDC11, FNDC8, FOS, FOSB, FOXC1, FOXO3, FOXP1, FRAT1, FSCN3, FSIP2, FTL, FTMT, FUS, FUZ, FXR1, FXYD5, G2E3, GABARAP, GADD45G, GAPDH, GAPDHS, GARIN1B, GARIN3, GARIN4, GARIN5A, GAS6, GATA2, GCNT2, GFOD1, GGA1, GGN, GGNBP2, GHITM, GID4, GIGYF2, GIMAP8, GINM1, GIT1, GJA1, GJA5, GK2, GKAP1, GLIPR1L2, GLRX2, GLS, GMFG, GMPS, GNA11, GNAI2, GNAQ, GNAS, GNG11, GNG2, GOLGA4, GOLGA6L2, GOLGB1, GOSR2, GPBP1, GPCPD1, GPI, GPM6A, GPX1, GPX3, GPX4, GRINA, GRK4, GSG1, GSN, GSTM3, GSTP1, GTF2A2, GTSF1, GTSF1L, GYPC, H1-7, H2AC1, H2AJ, H3-3A, H3-3B, H4C3, HBA2, HBB, HCFC1R1, HDAC11, HDGFL1, HDLBP, HEG1, HEMGN, HES1, HIF1A, HIF3A, HIP1, HIPK3, HK1, HLA-A, HLA-B, HLA-C, HLA-DMA, HLA-DPA1, HLA-DPB1, HLA-DQA1, HLA-DQB1, HLA-DRA, HLA-DRB1, HLA-E, HLA-F, HMGB4, HMOX2, HNRNPA0, HNRNPA1, HNRNPU, HOOK1, HOOK3, HSP90AA1, HSP90AB1, HSPA1A, HSPA1L, HSPA4L, HSPB1, HSPH1, ICA1, ICAM1, ICAM2, ICAM4, ID3, IER2, IER3, IER5, IFI27, IFI27L2, IFI6, IFITM1, IFITM2, IFITM3, IFT57, IGF2, IGFBP2, IGFBP3, IGFBP4, IGFBP5, IGFBP6, IGFBP7, IL1R1, IL32, IL6ST, IMMT, INPP1, INTS6, IPO5, IQCF1, IQCF2, IQCF3, IQCF5, IQCN, IQGAP1, IQGAP2, IRF1, IRF2BP2, IRGC, ISCA1, ISG15, ISG20L2, ITGA6, ITM2A, ITPKC, ITPR3, ITPRIP, IZUMO2, IZUMO4, JAG1, JMJD1C, JPT1, JUN, JUND, KAT7, KCMF1, KCTD12, KDELR2, KDM2A, KDM5B, KDM6B, KHDRBS3, KHSRP, KIF1B, KIF2B, KIF2C, KIF3B, KIF5B, KIF5C, KIF9, KLF10, KLF2, KLF4, KLF6, KLF9, KLHDC3, KLHDC9, KMT2A, KNSTRN, KPNA2, KPNB1, KRABD1, KRTCAP2, LAMTOR1, LAMTOR4, LAMTOR5, LARP1B, LCA5L, LCN6, LDHB, LDHC, LDLR, LELP1, LEMD1, LENG8, LEPR, LGALS1, LGALS3, LIAT1, LIFR, LIMA1, LKAAEAR1, LMBR1L, LPGAT1, LPIN1, LPP, LRG1, LRP5, LRRC1, LRRC27, LRRC71, LRRCC1, LRRD1, LRRFIP1, LRRIQ1, LRTM3, LRTOMT, LRWD1, LSM14B, LSM7, LTC4S, LURAP1, LY6E, LYAR, LYLDT1, LYPD4, LYPLA1, LYST, LYZL1, LYZL2, MACF1, MAEL, MAGED2, MALT1, MAN1A2, MAOA, MAP2K2, MAP3K3, MAP4, MAP4K4, MAPRE3, MARK3, MATR3, MDK, MEA1, MED13, MED13L, MEIOC, METAP1, METRNL, MEX3B, MEX3C, MEX3D, MFAP3L, MFF, MGST2, MIA3, MIB1, MICOS10, MIDEAS, MIF, MISFA, MKRN2, MLF1, MLLT10, MLLT6, MNS1, MORN2, MORN3, MORN5, MPC2, MRGBP, MRPL33, MRPL51, MRPS15, MRPS18C, MRPS25, MRTFB, MS4A14, MS4A5, MS4A6E, MT-ATP6, MT-ATP8, MT-CO2, MT-CO3, MT-CYB, MT-ND2, MT-ND5, MT-ND6, MT1E, MT1M, MT1X, MT2A, MTPN, MTURN, MTUS1, MTX1, MYC, MYH9, MYL12A, MYL6, MYL9, MYO1C, MYO9A, NAA38, NAMPT, NAP1L4, NARF, NASP, NCOA3, NDRG1, NDRG3, NDUFA1, NDUFA11, NDUFA12, NDUFA13, NDUFA3, NDUFA7, NDUFAF3, NDUFB1, NDUFB11, NDUFB4, NDUFB7, NDUFB9, NDUFC1, NDUFC2, NDUFS5, NEDD8, NELFE, NENF, NET1, NFAT5, NFIL3, NFIX, NFKBIA, NFKBIB, NFKBIZ, NGLY1, NHSL2, NIPBL, NKAPL, NKTR, NLRP1, NME2, NME5, NOP10, NOP53, NOSTRIN, NPC2, NPDC1, NR2F2, NRDC, NRIP3, NRP2, NSUN4, NTMT1, NUAK1, NUB1, NUCLEOLIN, NUDT3, NUFIP2, NUMA1, NUP155, NUP214, NUP62, NUPR2, OAZ1, OAZ3, OBSL1, OCIAD2, ODC1, ODF1, ODF2, OPTN, OSBPL10, OSCP1, OSER1, OST4, OTUB2, OTUD4, OXCT2, OXR1, PABPC1, PABPN1, PAFAH1B1, PAPOLA, PAQR3, PAQR7, PARD6A, PBK, PCM1, PCMT1, PCP2, PCSK4, PCYT2, PDCD4, PDCL2, PDE2A, PDHA2, PDK4, PDXDC1, PDXK, PDZD8, PEA15, PER1, PET100, PFKP, PFN1, PFN3, PGAM1, PGAM2, PGBDF, PGK2, PGM5, PGP, PGRMC2, PHF20, PHF3, PHF7, PHKG2, PHOSPHO1, PHYHIPL, PIAS1, PIAS2, PICALM, PIERCE1, PIH1D2, PIK3C2A, PIK3R3, PIM1, PIN4, PINK1, PKP4, PLAAT1, PLAAT5, PLAC9, PLAT, PLAUR, PLCB4, PLCZ1, PLEKHA1, PLEKHG2, PLP2, PLXDC2, PMS1, POLD4, POLR2G, POLR2J3, POLR2L, POSTN, PPDPF, PPFIA1, PPIA, PPIB, PPM1A, PPM1G, PPM1J, PPP1CC, PPP1R10, PPP1R13B, PPP1R14A, PPP1R15A, PPP1R15B, PPP1R7, PPP2R1B, PPP2R5A, PPP2R5E, PPP3R2, PPP4R1, PRH1, PRKAR2A, PRM1, PRM2, PRMT1, PROCA1, PRPF38B, PRPH, PRR13, PRR30, PRRC2C, PRSS37, PRSS54, PRSS58, PSD3, PSMA1, PSMA2, PSMB10, PSMB3, PSME1, PSME2, PSME4, PSMF1, PSMG1, PTGDS, PTGIS, PTGS2, PTMA, PTP4A1, PTP4A2, PTPRB, PTPRM, PTTG1, PUM1, RAB11FIP4, RAB11FIP5, RAB21, RAB3IL1, RAB3IP, RAB8B, RABGAP1, RABIF, RAC1, RACK1, RAD21, RAD23B, RAI14, RALGPS2, RAMP2, RANBP2, RANBP9, RANGAP1, RASAL2, RASSF8, RB1CC1, RBBP6, RBIS, RBM25, RBM3, RBM5, RBP1, RBP7, RBX1, RDX, REEP6, REL, RERE, RETREG1, RETREG2, RGCC, RGS2, RGS22, RHOB, RHOC, RIOK3, RMND5B, RNASE1, RND1, RND2, RNF114, RNF138, RNF139, RNF141, RNF151, RNF19A, RNF19B, RNF32, RNF38, ROMO1, ROPN1, ROPN1B, ROPN1L, RPGRIP1, RPL10, RPL10A, RPL10L, RPL11, RPL12, RPL13A, RPL14, RPL15, RPL17, RPL18A, RPL19, RPL21, RPL22, RPL22L1, RPL23A, RPL24, RPL26, RPL27, RPL27A, RPL28, RPL29, RPL3, RPL30, RPL31, RPL32, RPL35, RPL35A, RPL36, RPL36A, RPL37, RPL37A, RPL38, RPL39, RPL39L, RPL4, RPL41, RPL6, RPL7, RPL8, RPL9, RPLP0, RPLP1, RPLP2, RPS10, RPS11, RPS12, RPS13, RPS14, RPS15, RPS15A, RPS16, RPS17, RPS18, RPS19, RPS20, RPS21, RPS23, RPS24, RPS25, RPS26, RPS27, RPS27A, RPS27L, RPS28, RPS29, RPS3, RPS3A, RPS4X, RPS5, RPS6, RPS7, RPS8, RPS9, RPSA, RSRC2, RUVBL2, RYBP, S100A10, S100A11, S100A13, S100A16, S100A6, SAMD4A, SAMHD1, SAP130, SAV1, SAYSD1, SBNO1, SCAND1, SCCPDH, SCP2D1, SDHC, SEC14L1, SEC31A, SEC61G, SEC62, SELE, SELENOH, SEMA4A, SERF2, SERPINB6, SERTAD1, SETX, SF1, SF3B1, SFPQ, SH3BGRL3, SH3GL3, SH3GLB1, SH3RF2, SHANK3, SHARPIN, SHCBP1L, SIK3, SLAIN2, SLC25A28, SLC25A3, SLC25A37, SLC25A44, SLC25A6, SLC38A7, SLC39A13, SLC3A2, SLC66A2, SLFN5, SLIRP, SLK, SMARCA2, SMARCA5, SMCP, SMDT1, SMG1, SMIM26, SMIM47, SMKR1, SNRPB, SNRPD2, SNRPE, SNRPF, SNRPG, SNX13, SOCS3, SOCS7, SOD2, SOX18, SOX30, SOX6, SPA17, SPACA1, SPACA3, SPACA4, SPACA7, SPACA9, SPACDR, SPAG17, SPAG6, SPAG9, SPATA12, SPATA17, SPATA18, SPATA19, SPATA20, SPATA22, SPATA24, SPATA3, SPATA33, SPATA4, SPATA46, SPATA6, SPATA7, SPATS1, SPEM1, SPEM2, SPEN, SPESP1, SPIN1, SPINK2, SPIRE1, SPMIP3, SPMIP4, SPMIP5, SPMIP6, SPMIP9, SPRY1, SPTAN1, SPTBN1, SRP14, SRPK1, SRPK2, SRRM2, SRRT, SRSF11, SRSF4, SRSF7, SSX2IP, ST6GALNAC2, STARD10, STAT3, STAT6, STK11, STK35, STMN1, STT3B, STX16, STX2, SUCO, SUGP2, SULF1, SULT1A3, SUN1, SUN2, SUN3, SUPT5H, SURF2, SWI5, SYCE3, SYNE2, TACC1, TAF10, TAGLN, TAGLN2, TAMALIN, TAOK1, TBCA, TBL2, TBPL1, TCAF1, TCEAL8, TCEAL9, TCIM, TCOF1, TCP1, TCP10L, TCP11, TEKT1, TEKTIP1, TENT5C, TEX26, TEX30, TEX35, TEX38, TEX44, TEX46, TFAM, TFDP2, TGFBR2, TGFBR3, THAP5, THBS3, TIFA, TIMD4, TIMP1, TIMP2, TIMP3, TIPARP, TJP1, TLE4, TLN1, TMA7, TMBIM6, TMCO2, TMCO5A, TMED2, TMEM120A, TMEM179B, TMEM191C, TMEM210, TMEM247, TMEM256, TMEM258, TMEM270, TMEM31, TMEM37, TMEM88, TMF1, TMSB10, TMSB4X, TMTC1, TMX4, TNFAIP2, TNFAIP3, TNP1, TNP2, TNS2, TOLLIP, TOMM7, TP53TG5, TPD52L3, TPGS2, TPM3, TPP2, TPPP2, TPR, TRABD2A, TRAPPC12, TRIM24, TRIM25, TRIM28, TRIM33, TRIM36, TRIM37, TRIM44, TRIP12, TRMT112, TSACC, TSGA10, TSKS, TSPAN16, TSPAN18, TSPYL2, TSSK1B, TSSK2, TSSK3, TSSK6, TTBK2, TTC29, TTC3, TTC39A, TTC7A, TTLL5, TUBA3C, TUBA3D, TUBA4A, TUBB, TUBB4B, TUBG1, TUG1, TXN, TXNDC2, TXNIP, TXNL4A, UACA, UBE2N, UBE2R2, UBE2S, UBL3, UBL4B, UBL5, UBN1, UBQLN3, UBTD2, UBXN4, UQCC5, UQCR11, UQCRB, UQCRQ, URI1, USP1, USP2, USP25, USP7, USP8, UTRN, UXT, VAMP2, VAMP5, VCAM1, VCF1, VPS13A, VPS53, VRK3, VWA3B, WAC, WASF1, WASHC3, WDR26, WNK1, WWC2, XAF1, XPO1, YBX1, YBX2, YBX3, YME1L1, YPEL1, YPEL2, YWHAZ, ZBTB10, ZBTB35, ZBTB38, ZC2HC1C, ZC3H11D, ZC3H14, ZDHHC3, ZEB1, ZFAND3, ZFAND4, ZFAND5, ZFP36L2, ZFP91, ZMYND10, ZNF292, ZNF302, ZNF451, ZNF664, ZNF683, ZNF91, ZNFX1, ZNRF4, ZPBP, ZPBP2, ZPR1
